Paper: PMC6625205
Gene lists read by software from the paper's tables and supplementary files (Rummagene). Names were converted to human gene symbols, whatever the organism studied; row order is not kept.

Column: mmr-20-02-0915.nxml--Gene
Caption: the miR2Disease database, seven miRNAs and multiple target genes associated with osteosarcoma were obtained (**Table VI**)  Critical miRNAs related to the prognosis of OSCTPS2FAP, SLC1A1MMP3MOSPD2, VEGFBSLC1A1VEGFB
Genes (10): CIB1, CLC, CTPS2, FAP, ITGB5, MMP3, MOSPD2, SLC1A1, TP53I3, VEGFB
